Paper: PMC12455965 (part 2 of 4)
Gene lists read by software from the paper's tables and supplementary files (Rummagene). Names were converted to human gene symbols, whatever the organism studied; row order is not kept.

Column: jvi.00266-25-s0007.xlsx-KD72-0vsScr72-0-Unnamed_0
Genes (2006): CLGN, TMEM134, TNS3, HNRNPUL1, ARHGEF10L, HMGB1, BNIP3, NAMPT, NFIL3, CEP57, THBS1, DYSF, MMP1, ZBTB49, GUCY1A2, CNST, ITGB4, PPP2R2D, PLCB2, UBE2Q1, EHD2, AFF1, VCAM1, EXT1, WWTR1, SLC25A25, COL27A1, SHANK2, AHNAK, EPHA4, TFB2M, SAMD9, TMEM107, PLCB4, SBNO1, TRIM28, ARHGEF28, GSTP1, DCAF7, CARD19, ARSL, PSAT1, TRIOBP, POU2F2, LZTS2, PWWP2B, ZNF362, FKBP10, VOPP1, CERCAM, SPDYE10, ACLY, ASNSD1, TMEM14C, IGF2BP3, GABBR1, RABEPK, FGF5, MLST8, CCDC198, PFKP, RNF135, IFT140, SAMD4A, MED12, PIGW, TUFT1, INF2, RAC2, HCFC1R1, EFNB2, ACSL4, BIRC5, YTHDF1, ITGB6, CLTB, MCL1, DNAJC3, KAT6B, CPSF4, SLC7A11, GALNT2, FKBP8, SAMD4B, ITPR1, TWNK, H3C6, NTM, TNIK, SFT2D3, MEX3B, UIMC1, STAT6, ZNF37A, C9orf43, YIPF6, IGBP1, ABHD17B, PHF20L1, ORAI3, ARHGAP18, TGFB1I1, PLEKHA7, TBC1D2, B4GALT1, PON2, TSC22D2, MAFK, S100A6, EDIL3, BMP1, FANCC, ZNF764, SACK1D, TADA3, PRKD2, GOT1, ZNF114, PAWR, UAP1, COPG2, UCHL3, DDIT4, MCRIP1, RNPEP, IFIT3, GAS2L3, PALM2AKAP2, APOE, KCNK2, PABPC4L, QPCT, TBC1D9, GPR160, ALDH1A1, NFIC, ZMYM3, MVP, CFH, ASNS, SLC41A1, SLC25A12, TPD52L1, CFAP20, BCL2L11, GTF2I, RIOK1, RCN2, SUMF2, PODXL, ANXA4, ZMIZ1, BIRC2, RNASET2, ITGA3, IFI44, RHOB, TRPM4, ZNF652, ENC1, FNBP1L, NUS1, UBXN1, LHFPL2, LGMN, YPEL3, VCAN, AURKA, NCAPG, IFT88, TSSC4, ZPR1, ODC1, SRGAP2C, IRS1, EME2, PPP1R15B, NDRG1, LDLR, SH3BGRL, KLF5, NOC2L, FKTN, PRPF40B, EHHADH, KLHL26, MYO9A, NXT1, MAGED1, ROR1, RBPJ, TMEM127, ERRFI1, MRPL21, AGBL5, DNM1, GLG1, NUCKS1, SCGB1A1, DCAF13, APOL2, GSPT1, PARP3, STAT2, PYGB, HERPUD1, TACC2, GRIN2B, CEBPB, LETMD1, UGDH, H2BC4, PSMC4, ABCB1, ANXA1, TNFSF10, ATXN1L, PLAU, DDX49, CORO1C, RFK, CUL7, PAM, ADAM19, LFNG, TNRC6B, NGF, PDZK1IP1, FAM131A, EMP3, PHF21A, FOSL2, POLR3D, TIMM44, PCDH7, H3C7, ACAP2, CDC37, SLC30A6, PSMA5, RAN, RACGAP1, NSD3, SNRPE, MYH10, TNFRSF10B, EDN1, SDC2, DDR2, TRPC4, PLCXD1, SLC9A1, WARS1, SLC31A1, GYG2, ZNF711, SYCE1L, CD63, PARP4, CCDC40, DOP1B, TK2, SMAD3, BLTP1, FBXO36, HPRT1, FLNB, NXPH4, PTPRK, PRMT2, MARVELD1, TOMM20, PDE6B, ADGRA2, CCDC14, RHOF, TRIM14, IDH3A, ANPEP, COA4, HIPK2, CYB5B, CEP131, PC, ZBTB38, PTK7, HDAC10, RTKN, GSTZ1, SNRNP40, ELK1, IRGQ, PLIN4, RBP5, TET3, TIMD4, KANK2, CCBE1, CDK6, DBN1, POLR2D, KALRN, DNAJB4, PTPN13, PTPRD, ZNF251, LARP6, LSS, FAU, FZD3, SERTAD2, EPS8L2, HERC4, RASSF7, CTXN2, CTTN, P4HA1, EPHB2, SLC6A9, PHF8, CAMKK2, UTP14C, FAM120AOS, ADH5, PRDX5, ABI1, PSME3IP1, ROGDI, SEMA6A, SLC2A13, HGS, CHST3, MYBBP1A, MICU1, VAV3, MYH9, PPARGC1B, AKIRIN1, PLEC, CLMN, PKP4, KIF4A, ABCF2-H2BK1, COG4, TMEM64, ADAMTS12, SLC41A2, SYT16, CCND1, VNN2, TDP2, CATSPER1, EEF2, RHOBTB3, TRAIP, BORCS6, EPHA5, PNRC2, ENOPH1, NIPA2, HLA-DMA, CTU1, EIF1AX, BCKDK, THG1L, FANCD2, BMPR2, PLEKHA2, GAB2, FAM111A, BRINP1, RETSAT, OSBPL5, CREBBP, SBF2, KDM4C, CYBRD1, TK1, SSRP1, KRT8, PARD6B, ZNF473, RIN1, AGO2, PIP5KL1, SLC8A1, NRXN3, KDM6B, KNL1, FBRSL1, KLHL21, STK10, DDX17, TGFBI, NOL6, SHISA2, RMP24, TNFSF13B, RPL26L1, CDADC1, FAXDC2, GNAI2, KPNA4, FMNL3, MEGF6, HECTD1, DGKI, ABI2, IL6R, CAMKK1, CRABP2, LRP10, FNDC3B, FBL, MKRN2, ABCF2, HNF4G, MAP3K12, HERC6, MSH5, CDCP1, CDC25A, CCDC191, NCKAP5L, LENG8, PLXNA1, ODF2, PCNX3, ZNF593OS, BHLHE40, AKT3, ACTL6A, SEPTIN7, RO60, CD99L2, MCM7, EXOSC4, TSC22D1, PPP1R15A, CORO1B, PNO1, KRT81, TXNIP, PAN2, PARP12, SVIL, EIF3C, SLC45A4, TMSB10, YBX3, ITGB3BP, ACSM2A, WDFY1, PDCD11, RAB9A, ZFHX3, PLBD2, ARPC1B, EHBP1L1, RPF2, H4C2, CD59, TTLL13, HRNR, P4HTM, MORC4, VRK2, OPHN1, SLC20A1, PIM1, RBBP6, CD44, TMEM92, SLC25A32, TRA2B, SLC2A4RG, ANXA11, EVA1B, FBXO22, JADE2, SEPTIN9, OSBPL3, NXF1, CAPN15, ZKSCAN1, RBM8A, PTPRF, WDR91, ADAMTS9, CARHSP1, ERCC1, PANK3, ICOSLG, DHX58, MCM3, OAS2, AKAP13, TRMT44, UNC93B1, NFKBIZ, DYNC2LI1, PPP1R12C, LPCAT1, OAZ2, GYPC, KLHDC7B, GRN, TIGD5, SCRN2, NAB1, ACER3, DNASE1L1, UFM1, SH3BP2, FOXH1, PHF12, PRKAG2, FAR1, IL18, RRAGC, EDNRB, H1-4, H6PD, BUD31, HNRNPA3, LRRC4, PEX3, CD24, PPP2R3C, MICAL3, MTR, NRCAM, CLPTM1L, CDH16, DUSP5, CLSTN3, PEA15, LRATD2, MYC, APIP, SEC11C, OR2AT4, MOV10, PPP1R2, FRMD4A, NSFL1C, NOCT, PSMD14, CAPS2, MB21D2, CRYL1, CDK10, KLF10, TMEM44, TEC, PLK1, AJUBA, TPCN1, TCP1, MAP3K5, ITPRIPL2, NRBP2, XIAP, UNC45A, GNA11, KIF11, MYO1C, BMP5, EPOR, CXCL2, RIOK2, CKAP2, SGCE, DZIP1L, CCNG2, SPRY4, TPI1, PPARGC1A, ARAP1, BPNT2, RND3, TM9SF4, PHACTR2, CYCS, EIF4E3, SASH1, TGM2, OGT, EEF1A2, PLA2G15, TRIP6, SATB1, THSD4, CCDC92, MMP16, PARP9, PARP14, NT5E, DNM2, PGD, IER5L, DLK2, GSDME, DLX2, IQSEC1, CCDC86, HIVEP1, SNX14, SH2B3, ARIH1, PDS5B, RGS5, COL6A1, DNAJB6, PDZD8, LGALS1, ATP1B1, SYNE1, COL8A1, KLF4, EVC, SH3TC1, S100A4, TPRA1, SNTB2, STK17B, LRRC45, SYNM, TIMCC, CEP126, FAM114A1, FRMD4B, SGK2, ABCF1, KLF6, GPR176, PDGFC, SPIRE1, SLC38A4, SLCO4A1, KANSL1, JAG1, LRAT, ITGA6, USP33, SMARCA2, FKBP14, EHMT2, TRIM38, HYOU1, JDP2, JUP, CRACR2B, ETV5, MCTP1, BCAS3, HSD17B10, BRPF3, SMIM10L1, CCDC47, TNS2, ZFYVE26, TOP6BL, TRIB1, NOP14, TAF13, SLIT2, LDB1, CSF1, HIPK1, RUSC2, FOXD1, ISG20L2, SMARCE1, CGNL1, PPP1R9A, WDR36, LY6E, SCG5, ANKMY2, PABPC1L, UBTF, GPR63, C13orf46, TMEM175, SSH2, ZNF639, AHSA1, ABCC6, CNOT12, FLNA, PRDX6, CUL9, DPH2, PAIP1, ATP1B3, NHP2, MID1, EFNA1, TTYH3, H2BC12, PLXNB3, HNRNPH1, ANKRD36, ARL4C, RPL7L1, PLSCR1, RPL39, MAST1, FUT8, ENTPD1, SARDH, ALG11, LATS2, MCM5, TMOD2, TDRD7, RAF1, SLC39A13, TOPBP1, FGF12, XRN2, TNFAIP3, AIP, RASSF4, ATF3, CAMLG, PKM, TRIB3, DDX21, TTLL6, TENM3, POGLUT2, LOC112694756, PNISR, RUNX1T1, PROSER1, NAA50, UNC13D, NOLC1, AHDC1, COL12A1, SYT12, IPO7, PLEKHA4, RBMS1, GAMT, ANKRD33B, SLC1A4, GAL3ST1, NR1H3, ATP9A, QRICH2, CIAO2B, RAPGEF3, LAS1L, CCDC74A, PHLDA2, CABIN1, CCDC50, COL6A2, GMNN, USP25, SIPA1L2, CAT, STAU2, NHS, CHORDC1, ZNF618, HSPA12A, SHFL, HADHB, GLO1, EPB41, NCAPD2, INTS3, CEBPD, CCNG1, UPP1, CALD1, MRPL10, MXD4, NCOA5, RAB11FIP3, DNAJB11, UBXN4, LGALS3BP, CTPS1, DYNC2I1, CALCOCO2, NEDD4L, WSB1, COL7A1, ADGRG1, ATF7IP, IMPA2, PTGR1, HMGN1, RPS17, AHNAK2, ZBED4, SCARB2, CD109, MDN1, MAP1S, CHUK, ITGA1, AP2A2, ALG3, MRPS34, RPL36AL, PAK3, IGF2BP2, PFDN2, TOMM5, MYO9B, PSMA4, BIRC3, EREG, CDC20, CCDC80, SPON1, SPNS2, RRP7A, NOP58, FBXO41, PAG1, SLFN5, ITSN1, LMNB1, GHRL, RPS19BP1, FRYL, ATXN7L3B, FIGN, TAF3, LOC122455342, CHD9, HSP90AA1, FMN1, H3C8, EEF1AKMT4-ECE2, TINAG, SLC25A23, H2BC7, CDCA2, MYOCOS, PTP4A2, IL34, TRIM9, NLRC5, RAP1GDS1, ATXN3, MMD, FARSB, CYB5D1, TTC21B, PKD1, ABCC3, SIPA1L3, VPS13C, VHL, DENND6B, CELSR2, BPHL, MPDZ, SSR3, ERO1A, MAFG, NARF, IFITM1, NUDT4B, MGAT5B, ERF, ZBTB10, H2AC17, NT5C2, VKORC1, SPX, PIP5K1A, CLCN5, CCT7, SAMD1, MNMIP1, TMEM250, JADE3, MAN2C1, GYS1, ME3, CTBS, FKBP4, OAS1, SPTAN1, VEGFB, IFRD2, OAS3, ELK3, R3HDM2, ZBTB44, BTN3A3, AFAP1L2, SLC29A4, QPRT, PRMT2IP, MRPL42, SGMS2, ANP32E, RCCD1, DNAJC6, CLIC4, AK5, TMEM178B, ZNF367, IFI6, CELSR1, DBI, KATNAL1, KIF25, SLX1B, ZNF277, KCNMA1, PCTP, HSPB1, MEIS2, UNC5C, NDUFB10, GFPT1, DDX60, KIF20A, UTP20, ZNF668, FAM131C, TRIP10, ACACB, LOC102724023, CENPE, PLEKHA5, EXOSC5, DUSP7, SPATA20, TBC1D8, NUP98, FLOT2, MGAT4B, PBXIP1, GSN, ERLN, PMM1, TAOK3, SMAD7, GPX4, ZNF598, ARL5B, FAM168B, FOXE1, CCNA2, ILRUN, SLC1A1, SBDS, ELOVL5, ABHD2, SNX10, ARHGAP1, FXR1, TOP2A, TNC, TGFA, OXR1, BEX3, SRD5A1, MATN2, ATP13A3, POGLUT3, SRGAP2, HSPA1A, H2AC12, RBM4, YEATS2, H2AC19, ALDH7A1, ZNF121, BIVM-ERCC5, MAL2, OLFML3, RPS15, RMND5A, FBXO17, FKBP1A, CD151, JADE1, TGFB2, ANAPC15, TCF25, GALNT11, FGFR1, AOPEP, PLIN3, HIP1R, OASL, PDZK1, MCM4, HES1, TTN, DDAH1, TTI2, TUBG2, H2AC7, C4A, PEG10, MUC5AC, POLE3, NBEAL2, AFF3, ANKMY1, ZDHHC18, TWSG1, UBAP2, PDE2A, PPARG, IFT81, MAD1L1, MICALL1, OPTN, ACVR1, MAFF, CYP24A1, TMEM120B, PPAN, CENPF, COMMD1, ELOA, TMEM14B, IGFBP3, PXDC1, CIT, FRAS1, ARHGEF7, MOXD1, H3C11, ING4, FOXM1, SMIM32, RNF168, DNAAF3, DOCK10, HKDC1, H2AC8, BOD1, KIF23, SBF1, GORASP2, C3, IFIH1, NOL4L, PLAG1, H1-2, AKNA, PPP2R3A, CYP1B1, NFKBIB, TCTN1, ARHGEF40, TUBA1A, CNNM2, DEPDC1, ZNF468, HJURP, GLTP, NIBAN1, ALG2, TMEM87B, SEH1L, FZD1, HSPA13, ZNF460, ADGRG6, RAB7B, LIMA1, TERT, STRAP, HEG1, DDAH2, ZNF106, CRYBG3, SMIM14, CENPB, CRY1, CIBAR1, MCCC2, BUD23, AURKB, ESD, PDLIM5, H2BC17, DGKZ, VDR, CLIC1, TRIAP1, NHERF1, IPMK, DTX3L, REXO1, NDUFC2, DYRK3, INCENP, LMNTD2, CHMP2A, TLE1, SERPINE1, CREB5, PRELID3B, H3C12, RAPH1, AP2M1, NUSAP1, ETS1, CPLX1, PRORP, PCDH20, DNAJA1, ZFHX4, KIF13A, ITM2B, ZNHIT6, USP17L29, CEP295, AGTPBP1, GRB14, AIF1L, FAM186B, KCNJ16, SVIP, PRC1, UBA2, PARP10, PIF1, H3C15, PMEPA1, CDK4, GGT1, KIAA1191, NOL11, ADD1, CCDC85B, HMG20B, GOSR2, SNX6, UBA7, PYROXD2, TACC3, PLEKHG3, ASPM, KIF14, DNAAF11, ARF4, ERVK3-1, MAMLD1, PRRC1, H2AC11, MAK16, DRC4, RBM5, COQ8B, H2AC6, MXI1, HEMK1, ARL6IP1, CRKL, FSTL1, PTK2B, RBM14-RBM4, CACNA1S, TSPAN2, POLR2A, SLC3A2, SIRT1, SFXN3, WNT2B, EIF2AK2, MAPKAPK5, TMX2, IER5, IFIT1, CYBC1, DYNC1I2, ZNF160, CDK1, INO80B, ATF6, LAMA3, ARHGEF2, RNF115, TALDO1, MACROH2A1, CAPRIN1, PREX2, PCF11, ADGRB3, LARP4, JMY, SSBP3, CARD10, CDR2, TLN2, ZC2HC1A, KCMF1, MACROD2, NUDT19, EPB41L2, BUB1, AKR1B1, PLD3, KAT2A, TTLL3, H1-10, PLXNA3, PLD1, NRARP, IMPDH2, KIFC2, BICD1, BYSL, STK26, CSRP1, GKAP1, TBC1D2B, GALE, NEDD4, RBPMS, DPY19L1, MICB, SH3BGRL3, HDAC1, IRF7, OGFOD1, URB2, UBB, AMACR, NR4A3, DNAH11, TUBB, CDC6, PHTF1, NIFK, ALS2, CAPG, D2HGDH, MAT2A, ITGA4, SHISA9, MCM2, MRFAP1, CARD9, DPYSL2, ARHGAP11A, FGB, HELZ2, RPS6KA1, NKX6-1, NFIB, DNAH1, EIF4A3, ITFG1, MON1B, MXRA8, FEM1B, ABHD15, H2AC20, AGPAT2, ATOSA, CXCL5, AK4, SNX29, CAVIN3, CDC25B, SCARB1, KIF2C, MICALL2, CYTH3, MYLK, SPOCK2, TRDMT1, HSF4, KLHL24, FOXC1, BDNF, TOP1, ELK4, SSH3, SCML1, HYPK, FGGY, TMEM177, TMEM141, HSPH1, NBPF1, NUMA1, ZNF608, NCOR1, ARPC5, ACADVL, PGM1, GNL3, PDGFRB, UBD, B4GALT4, MANBA, FGF2, NDUFB11, HPS3, TIPARP, FARP1, SCN9A, UCHL1, ACTN4, PTTG1, SCIN, TRMT61A, PAK1IP1, RAD54B, CBX6, CCNB1, SGMS1, STAT1, INPP4B, DPYD, OSBPL10, FLII, H2AC21, ADAMTS1, CEP295NL, IQCE, SYNE2, TCP11L2, TULP3, CTSA, MBD5, WASL, DAP, FEM1A, REPIN1, CHMP1B, GCNT1, MISP, SNRPD2, CNOT8, CNKSR3, HMOX1, TPM2, BIN1, CLDN1, NUDT4, NCR3LG1, TPPP, CDH6, NPTXR, PRPF19, LBP, CA2, TOP3A, CD55, NUAK2, DDX18, RARRES2, MSX1, SHTN1, POMGNT1, PTH2R, ZNF622, DLC1, H1-5, SRGAP1, APOL1, SLC44A1, RIGI, NUDT17, AUP1, PSD3, MSR1, QARS1, KLHDC2, MAZ, CYTH1, ZNF587B, S100A13, CMSS1, DHRS3, ANKRD13D, CCDC34, CD68, GOLGA6L10, KRT18, PARK7, RRP15, GADD45A, PTPRS, SERPINB1, MRAS, PLPP3, CCN1, CLDN2, ELOVL6, PCNX2, MICAL2, DHX9, CEP63, OR2I1, CNP, SSB, SERGEF, PSME4, DKC1, WNK1, SEMA5A, NIPAL4, GALNT14, ABCA7, SLC7A1, CXCL3, RPS2, GCC1, H2BC9, UAP1L1, RHPN2, LYAR, PIK3C2A, HNF1B, ISCA1, LRRC49, ATOSB, NAE1, PA2G4, LGALS3, H2AC18, HDGFL2, FGFR3, KDELR3, SPP1, EIF4G1, ATP5MC1, MYD88, TXNL4B, CLEC20A, AEN, NAV1, RBMS3, ANLN, CPNE1, DLGAP5, CD70, MAP2, ZDHHC12, TLR6, TFAM, RTL8B, IL6, HP1BP3, BCAR3, MGLL, ELMOD3, RBM6, ANTXR1, L1CAM, H2BC8, EML3, EPB41L4B, RALGPS2, SLC47A2, ABCE1, SLC39A10, ADAM9, TBC1D9B, MGAT2, GAS6, H2AC4, MGMT, PLOD1, PIK3R2, PARVA, SUPV3L1, RELN, FAAP100, SNRPB, MCM6, MTSS2, FHL2, SORBS3, VIM, SEPHS2, SESN2, PMAIP1, PLPP1, ZNF226, ADAMTS5, KCTD21, PRKD1, NUMB, GOLGA8O, NDUFAF2, RRBP1, YIPF3, EPSTI1, SLC1A5, GNPNAT1, P3H4, SLC2A1, ABHD5, SLC1A3, NLGN2, B3GNT5, ITGA5, PFKFB3, TRANK1, BLTP3A, TMEM123, HAVCR1, CFLAR, RNF187, PTPRJ, TUBB2B, PNP, POLR2J, GPRC5C, DHRS9, STEAP1B, SFPQ, PHF5A, SLCO2B1, CDC42EP2, UBE2C, NDUFC2-KCTD14, B4GAT1, RUSC1, CCDC28B, MAVS, SSC5D, TRIM69, ERCC5, MDK, SERPINF2, AKT1S1, CLU, SPACA6, C1RL, KIF26B, KIFC1, KDM3A, NMNAT2, SPECC1, GBP2, PUM3, ANKRD36C, ZNF768, TFPI, RCC2, PLCD3, LRTOMT, TINAGL1, DHCR24, MRPL4, LPCAT4, SELENOK, SUB1, NNT, GPRC5A, LOC102723996, DPP4, TIMP1, NIPSNAP1, HEY1, RNF213, NOP53, SKA2, SDC4, RGS10, BTG1, ATP2B1, PECAM1, CEP76, ROCK2, ODR4, HDAC11, PTX3, AS3MT, PRKCA, ZNF624, DDX3X, NARS1, RPL8, CDKL5, TWF2, EMP1, IRS2, LRRC59, SH3KBP1, SPEN, LMNA, SEPTIN6, CFB, ERICH1, LRRC58, ATP2B4, LIMS1, POLR3K, H2AC13, RAB13, KMT2A, HABP4, LIN7C, IRF2BP2, ESPL1, KLHL29, PLP2, SAMD9L, DHRS1, CDS1, SP100, CCDC9B, C4B, NAAA, POLDIP2, KLHL15, KIF20B, XAF1, IL11RA, SEMA4D, BNIP3L, FTSJ1, SERTAD4, PDXDC1, EBNA1BP2, DESI2, STC2, GBF1, YRDC, RRP1B, STK35, RBM43, DOK4, DDX54, BRPF1, CFAP20DC, PLOD2, PLAA, TIMP2, AREG, AGPAT4, TRIM17, VSIG10, SH3BP1, PAX6, POLD4, ABCA2, TCIRG1, DNAJC9, SH3GL1, RRAS, LRP4, ISG15, SRPK2, PGF, PVRIG, CBR1, UMAD1, WAC, PDK2, LEPROT, CEP112, CDCA8, MGST3, NEO1, APBA1, RNF10, ZNF518B, SPC24, EVA1A, ZEB2, TUBB3, ZNF593, NCK2, CD46, MADD, BNC1, IFIT2, RRP12, PCDH15, EEF1B2, H3C14, B4GALT3, PLRG1, CLSPN, ENAH, RPSA, TGIF1, SFT2D2, P4HA2, SPDL1, BTBD8, CRIP2, RCAN1, SF3B6, C3orf18, TXNRD1, TMEM33, ITPR3, CAPN1, MROH1, RILPL2, ETF1, PAGR1, SMCR8, MYEF2, FKBP9, MYO18A, RNPS1, RALBP1, PSME3, SELENOI, ZSCAN26, SLC6A12, GPI, POMP, ZMYND8, ERN1, NIN, GREB1L, PREPL, KLHL36, CEMIP2, STARD9, PGK1, GCLM, ANXA6, ARHGAP26, FSCN1, ALCAM, NDC80, SORCS1, MAN1A1, AMD1, FN1, PTGES3, EPHX1, MARK2, ARRB1, H2AC25, IL11, EBPL, RGL3, SEMA3C, VAV2, SCD, DZIP1, SPRED1, METTL13, CXCL1, LITAF, PRSS12, FADS3, ROBO1, CLMB, CEP70, TRIM24, MAP1LC3B, ARRDC3, NCAPG2, CNGA3, SEC31B, PAX8, YKT6, VGLL3, TMEM167A, RPL13, GORASP1, NQO1, LNPEP, PINK1, CES2, EXOSC6, TMEM9, CDC42EP1, EIF4B, KIF12, PLSCR3, PRR11, RHOBTB1, LUZP1, CDR2L, THRA, HMGA2, CCDC57, NOVA1, NUAK1, IFIT5, CARD14, TEAD1, WDR45B, CRLS1, AP3S2, CHAC1, EPB41L1, CITED2, LRPAP1, PIP4K2A, SLCO5A1, CASTOR2, H2BC11, MET, SLC30A1, LAP3, DDX60L, RBL1, ALPK2, SUMO2, PALLD, ABCC4, BPTF, GBX2, AKIRIN2, KLHDC4, HSD17B4, ALDOA, PLIN2, BRCA1, SPAG4, ARMC1, RPS26, CRYZ, NDUFB9, EXOC2, TNFRSF1A, PEPD, SLC16A1, CCDC180, C1S, IL32, STX11, CBX5, UACA, MTCL2, IQGAP3, CDH2, PPAN-P2RY11, PLAC8, H3C2, SCAF1, MORC2, SHROOM4, LEF1, SNX33, FOSL1, KCNN4, APOBEC3C, FERMT2, UBE2W, PES1, FHL3, RFX2, ZRANB1, HLA-E, PELO, NAB2, EPC1, CNBP, KDM4B, SIN3B, RPS27A, PLOD3, TRAPPC9, BTAF1, DUSP8, FAM76A, METTL9, NT5DC1, PDLIM7, ITGB3, DOCK11, RCAN3, PLAT, POLR1G, ZDBF2, FSIP1, H2AC15, SMO, EPHX2, IFI44L, KIAA0319L, ITGB1, CRAT, SREBF2, ZNF777, CRIM1, IFI30, HNRNPUL2, NIP7, NCLN, SPAG5, RILPL1, ADTRP, PDAP1, FAM171A2, RUNX3, GAPDH, HMGN3, ERGIC1, SEC61B, BAZ1A, SLC16A3, PDZD7, C12orf75, AXL, SMURF2, CEP55, PPP2R2A, ATP6V0A4, BAIAP2L2, RAPGEF2, CTH, SERP1, MAPK3, HELZ, TGFB1, EIF6, ESYT2, ADGRL3, CAVIN1, MYADM, SMARCC2, CSNK1D, AGPAT1, IRF6, DOT1L, CTSD, COBLL1, ACP2, PCDH9, MFGE8, GINS3, PSRC1, SLC6A6, NME1, ANKRD36B, MIDEAS, FCHSD1, AVPR1B, CAMK2G, RAB10, POLR3C, DENND3, ALDH3B1, VAT1, SLC38A12, PROSER2, RNF11, PAQR8, RASEF, SNRPG, LTBP3, XRCC1, ZC3H6, TBCD, H2BC5, REEP6, TRIM13, SEMA4B, HOMER3, IGFBP7, USF3, SLC7A5, FAM168A, AAGAB, PYCR1, NGRN, HSPA1B, SAP18, SLC17A1, CHD4, ZMYM2, GNS, PLEKHH3, ZNF462, STOML2, ZNF746, TGFBR2, PCYOX1, FSBP, TMCC1, LENG9, UGT2B7, RNF20, MEN1, H3C3, CMTM3, LAMB1, RPL18, SRPX2, PFAS, DDX19B, SELENOT, MKI67, RNF207, GATAD2A, AKR1C3, NCOA2, RAB38, RAD54L2
